Paper: PMC9816932
Gene lists read by software from the paper's tables and supplementary files (Rummagene). Names were converted to human gene symbols, whatever the organism studied; row order is not kept.

Column: CPR-56-e13340.nxml--Regulator
Caption: m6A regulatory effects complicate the conditions of miRNAs biosynthesis and cancer‐related physical behaviours (Table **5**)  The interaction between m6A readers and miRNAsHNRPRA2B1YTHDF2YTHDC1IGF2BP2YTHDF1HNRNPC
Genes (18): YTHDF3, METTL16, HNRNPC, ALKBH5, YTHDC2, EIF3A, YTHDF2, IGF2BP1, WTAP, YTHDC1, FTO, METTL14, VIRMA, NKAP, ZC3H13, METTL3, YTHDF1, HNRNPA2B1

Column: CPR-56-e13340.nxml--M6A_regulators
Genes (5): YTHDF1, YTHDC1, IGF2BP2, YTHDF2, HNRNPC
